Gene lists read by software from the paper's tables and supplementary files (Rummagene). Names were converted to human gene symbols, whatever the organism studied; row order is not kept.

Genes (11): SLC19A2 YARS2 TRNT1 GLRX5 SLC25A38 HSPA9 ABCB7 ALAS2 NDUFB11 PUS1 STEAP3
Column: 41598_2022_18921_MOESM2_ESM.xlsx-Supplementary_Table_S1-Unnamed_2; 41598_2022_18921_MOESM2_ESM.xlsx-Supplementary_Table_S1-Unnamed_3
Caption: expressing SF3B1K700E in the expression levels of CSA-causative genes, except ALAS2 (see Supplementary Table **S1**)  Supplementary Tables

Genes (11): UROS HBB ALAS2 MAP3K7 RNH1 ANK1 ALAD KLF1 NFE2 SLC4A1 GYPA
Column: 41598_2022_18921_MOESM2_ESM.xlsx-Supplementary_Table_S2-Unnamed_1; 41598_2022_18921_MOESM2_ESM.xlsx-Supplementary_Table_S2-Unnamed_2
Caption: expressing SF3B1K700E in the expression levels of CSA-causative genes, except ALAS2 (see Supplementary Table **S1**)  Supplementary Tables

Genes (216): PSMB8 AAK1 GATAD2A TMEM177 CFAP298 MPHOSPH9 ARL13B DUS2 MOV10 ATP2C1 NIPA2 KANSL2 IP6K2 ABCB7 TJP2 ARHGEF18 CCDC18 CHFR SAP130 SMARCA2 FGFR3 PAK4 CHD3 TUG1 TMEM263 C19orf12 MGA CNOT1 PRIMPOL CSDE1 MPZL1 MED24 ZNF74 ZKSCAN3 KLC1 EEF1D ZNF207 PTK2 MMS22L EFHC1 REX1BD ATP5MK SPATS2 IL15RA ANKLE1 ABCC5 MAP7D1 MTHFSD ARID1B ABHD11 NPIPB5 STARD3NL BAG6 TMEM94 VARS1 TUBGCP6 ALAD RPL17 PDZK1IP1 CRIM1 MED22 N4BP2L2 ATXN2L HSF4 COMMD5 CRAMP1 CHURC1-FNTB YWHAH TLCD3A LINS1 ZSCAN22 ABCB9 HMGXB4 USP33 SRSF10 CUL9 MYLK3 FAHD2A ANKRD17 PRMT2 BCOR RBCK1 NGDN TOMM40 CTBP2 GCSH ABCC4 KIF23 LGALS8 INCENP AGAP3 CEP20 RSRC2 RBBP5 NFAT5 SYVN1 CHTOP PICALM WARS1 NDUFS2 EDC3 GPHRB PIGF SMG7 RPS6KL1 RWDD1 METTL25B POLD2 BPTF CPSF7 HPS1 MPST RBM33 ZFAT ATP5PF SEC31A JADE2 RASSF1 RTCA NRM CPNE1 RFXANK AP5S1 SDR39U1 EIF1AD VPS28 RHOT2 LRRCC1 CSF2RB MEIOB TAF6 TSEN15 DCAF6 SYNRG DPP3 ERI2 GTF3C2 WDR44 DIAPH3 SGSM3 ZNF84 TSC22D4 SRRM1 WDR73 RHBDD3 U2AF1L4 RABGEF1 KRIT1 TICRR LRCH4 EIF3F AP1G1 HYCC1 RFX2 LRRC75B NUBP2 RACK1 TIMM23 MCAT ZFAND5 TOPBP1 TAF1D TGOLN2 MATCAP1 KMT2D MAN1B1 ORMDL1 DNAJB2 GGT1 DEDD2 RBM23 NT5M DGUOK SLBP ORAI3 GUSB SLC39A9 TRMT2B APTX ZNF468 TNRC6B MED20 KAT6A HMG20B BTN3A2 BRPF1 GSTK1 SPATA13 FLOT2 IST1 DYRK2 AP1B1 KLHL24 CCDC88A MYO9B SH2B1 PAPOLA TMBIM1 LMO2 TLE3 YIPF3 PLEKHM1 NT5C3A SMC6 TRMU PPM1A DPAGT1 MFSD11 C1orf159 WIPI1 SETD5 NPRL3 PAXBP1 STAU2 KAZALD1 EVA1C
Column: 41598_2022_18921_MOESM2_ESM.xlsx-Supplementary_Table_S3-Unnamed_1
Caption: expressing SF3B1K700E in the expression levels of CSA-causative genes, except ALAS2 (see Supplementary Table **S1**)  Supplementary Tables

Genes (225): WASHC5 ZSWIM8 MTRF1L CHD3 SRSF10 VPS52 GAPVD1 MCAT PIDD1 SIRT5 INPP5K RREB1 LRRC42 ACLY NCOR1 ENTPD6 ZSCAN21 MYNN HMBS ZNF217 TMEM143 PREPL TSEN15 DENND10 SRRM2 NUP62CL IKZF1 PNISR SAP130 FBXL19 LRR1 BPTF BIRC6 PLA2G6 ZFAT PDSS2 PYM1 TTC33 ZNF638 WRAP53 CHCHD7 UNKL IL15RA SLC43A3 PLK4 CENPL PPM1A TRIM32 ZNF74 CREBZF MICAL2 TOP1MT MBNL3 PLAG1 ANLN MANEAL NGLY1 EFHC1 CDS2 DCAF11 CNOT1 PGAP2 TRIM5 PHB2 ARL13B MAN1B1 NEMF RIOX2 PSRC1 CHD8 SIRT3 ATP13A1 MEIOB SIGIRR ADAMTSL4 USP8 KIAA0753 YIPF3 DDX41 LINS1 SIRT7 NKTR PDLIM5 TMEM79 RACK1 ZFP62 FKBP7 AP1G2 CHD2 TMCC2 CNOT4 KANSL2 CENPT FIGNL1 MPST OMA1 NDE1 LRCH4 HAUS3 PRR13 NRM MTMR12 RNH1 ALG10 TSC22D4 MRPS25 SETD4 PPP1R12A FANCB WASF1 AP3M1 EIF2B5 TKT TANGO2 ATRIP FGFR1OP2 MYBBP1A ALG3 ACIN1 AAK1 C18orf21 ADARB1 NAPRT LUC7L ARMC10 USP33 RBM23 KAT6A ADD3 NCOA2 HIPK3 SPIN1 IRF3 PLXNB2 PHF20L1 BCOR UBOX5 FOXN2 BRAT1 RPL22L1 TMEM177 ALAD GSS PRR5 LRRC14 C1orf159 TMEM94 FLII EIF3F TEX264 PQBP1 MGA TRIM24 METTL23 MRPS7 NFATC2 OGDH PBRM1 TEAD1 PANK2 RPL13A RALGDS C19orf12 NT5M TFE3 THUMPD2 KDM4C AP1B1 ECI2 IP6K2 VRK2 KAZALD1 PAK4 PYCR1 PI4KB ALOX5 RNF212 RALB PRPF6 NDUFS2 RWDD3 GCSH RHOT1 ANGEL2 SRSF5 CLASP1 ABCB7 JMJD7 LSM14B PARD3 VAPA ELAPOR2 TLCD3A TENT2 ALAS1 KAT8 HDHD3 FAM219A MRPL43 P2RX4 ZNF227 MRTFA NIPA2 ARIH2 RPAIN ATXN2 SNRNP70 WBP2 CMTR2 NOL8 TNRC18 TRMT2B GATAD2A NRIP1 PITPNM1 EWSR1 PPCDC AGAP3 POFUT2 RPL12 CHD9 TFRC NT5C3A FGFR3 TJP1
Column: 41598_2022_18921_MOESM2_ESM.xlsx-Supplementary_Table_S4-Unnamed_1
Caption: expressing SF3B1K700E in the expression levels of CSA-causative genes, except ALAS2 (see Supplementary Table **S1**)  Supplementary Tables

Genes (159): ZKSCAN5 RAP1B RECQL4 FAM185A GTF3C1 B4GALT3 PRR5 MKI67 THTPA MPHOSPH9 CLK4 EDEM3 ANKEF1 RNF146 MATR3 MED24 HNRNPH1 HLCS TBC1D10A ALG13 SULT1A3 TMEM9B R3HDM1 IRF9 ANKRD16 CEP164 ANO6 HNRNPR HIBCH EEF1AKMT1 NDUFV2 FAIM AASDH GALT ZMYM2 PRNP NIPA2 C5orf34 TSC22D4 INF2 EEF1D ZDHHC14 ZSCAN21 NME4 HLA-DOB NF2 PLOD3 HIF1A PPP1R35 EXO1 MAPK1IP1L RBSN RTEL1 ELAPOR2 NPRL2 HSD3B7 EBPL TSPAN4 GNPDA2 CLCC1 ANLN DPAGT1 USF2 ARL16 NUF2 FAM120AOS MRPS25 MRRF TIMMDC1 LTBP3 PDK1 RFFL DHDDS NAGPA TAOK2 AQP10 TRPV2 RBM23 NDUFV3 DOCK11 RABGEF1 ANKRD17 GSS SMG1 DSC2 SPECC1L DRC4 MFHAS1 LINS1 RBM41 PTK7 GXYLT1 NKIRAS2 FKBP7 IQSEC2 USP49 RO60 HMGXB4 ZCCHC9 RUSF1 CCDC117 KRI1 ZNF587B TRAPPC4 WRAP53 STUB1 CTNND1 RBBP6 CPSF7 SURF2 CSAG2 BCLAF1 PCGF3 AIRIM NAP1L1 VARS2 PTGES3 TNRC6A CHTOP CDKN2AIP ERBIN CHST12 MPDU1 CCM2 PGAP2 HSF1 DSN1 SIN3A XAGE1B HM13 RNF19B TMBIM1 GSTCD ACSL3 APTX CNOT8 TCEAL9 IARS1 DXO TMEM126B OGDH GEMIN7 PCSK7 TEX264 TUT7 LTAP1 DDX5 GUSB AGER TBL2 RMND5B RUBCN ZNF746 DCAF6 HMCES FAM219B TUBGCP6 ZC3H18 TBC1D7
Column: 41598_2022_18921_MOESM2_ESM.xlsx-Supplementary_Table_S5-Unnamed_1
Caption: expressing SF3B1K700E in the expression levels of CSA-causative genes, except ALAS2 (see Supplementary Table **S1**)  Supplementary Tables

Genes (273): PI4KB BCL2L1 IQSEC2 NEU3 SKIC2 CMC2 HMGXB4 ACHE SKA2 RPS2 SART3 KMT5B NEK1 NAP1L1 ALAS2 TMEM126B CDK16 TMUB2 PRNP DDX39B HRAS ATG9A APTX ATP5PF B9D1 RPS14 NIPA2 AIRIM PGBD1 ZNF142 RBMXL1 STAU1 ANO9 CSAG2 SLC39A7 PDCD10 WNK1 RCCD1 ENTREP3 KRIT1 SLC20A2 CENPL YIF1B HIRIP3 HSF1 CLK4 EDEM3 NFE2L1 TMEM218 DCAF11 FAM124B STARD3NL TMEM263 CDK11A FAM193B LSM14B B4GALT3 ERCC3 ANKRD16 ZNF512 AASDH GPS2 MARK2 NEMF PRDX1 DHRS2 IFNAR2 MTRES1 QRICH1 FAM13A PRPF31 SPAG9 DTX2 LZTR1 SNRNP70 CDK13 WBP1 BFAR CHKB PPP3CC MASTL PTPA SOD2 PPP2R5E MAPK1IP1L RBM15 ZNF189 FKBP1A THTPA TUBGCP6 ZDHHC16 APOL1 ANO10 PXMP4 DNASE1L1 PTK2 ZNF346 ZKSCAN5 TMTC4 DECR1 ZFP62 EEF1AKMT1 CDC16 POLDIP3 MYRF VPS26A ADPGK TMEM183A MGA MCM3AP PFKL RASSF1 RHD RNF34 ACTR3 ZC2HC1C LRP8 HPS4 HMCES ZFTA DDX5 ACTR1B CCT5 SEPTIN6 CCM2 BTN2A1 CDK4 SOCS2 HDHD2 TMEM94 GSTCD CUL2 MED24 AURKB ANKEF1 INO80E DCLRE1B ITPRIPL1 DIAPH3 SPATS2 ATP5F1A TMEM177 LRR1 HMBS EBPL SMUG1 TMEM91 SLC39A9 TKT MTA2 RPS9 SCYL1 PSMG1 WIPI2 PSPC1 NDUFV1 CNOT1 TEX264 NENF PPP1R9B BCS1L ORMDL3 METTL23 MYNN ZWINT PPOX SAP130 MOSPD3 NRDC GUCD1 SLC25A14 ABL2 SMC4 CNTROB RMP64 TTI1 FAM185A ARIH2 ZNF691 ZSCAN32 WDR55 RPS6KL1 JMJD8 RSRC2 TRIM33 HLCS BRD9 ATXN2 DCAF8 SLC33A2 RNPEP STAG2 TMEM14C ZNF410 HNRNPR METTL2B DNAJB2 MAN2A2 TRIM32 HIF1A CIZ1 GAK DRG1 FAM219B ZNF678 ZRANB2 MED15 COASY MEF2A EIF4A2 ZNF195 PRPF40A IMMT BOD1L1 PRICKLE4 ERBIN AP1G2 CFH EBP GTSE1 MVD MTERF2 NFATC3 RHOT1 ARMC6 ABCC5 TUG1 RPAIN EDC4 SAYSD1 HIPK1 CDCA3 TMED5 FN1 RIPK2 GMPPA LDAF1 TPD52L1 RWDD1 PRR13 RPL12 NCOR1 DRC4 BCLAF1 WHR1 CPNE7 HAGHL TOR2A DYNLL1 PIP4P1 DDX46 MRPS2 TRABD USP8 MCAT NBEAL2 AKT2 RPS3A EXO1 RPS20 PAPOLA NUDT22 EHMT1 ZNF791 PDCD11 DXO GUSB HSD3B7 AKT1 ERI3 RAP1B TRA2A FGF13
Column: 41598_2022_18921_MOESM2_ESM.xlsx-Supplementary_Table_S6-Unnamed_1
Caption: expressing SF3B1K700E in the expression levels of CSA-causative genes, except ALAS2 (see Supplementary Table **S1**)  Supplementary Tables

Genes (7): RNH1 ABCB7 GAPDH GLRX5 ALAS2 MAP3K7 SF3B1
Column: 41598_2022_18921_MOESM2_ESM.xlsx-Supplementary_Table_S9-Unnamed_2
Caption: expressing SF3B1K700E in the expression levels of CSA-causative genes, except ALAS2 (see Supplementary Table **S1**)  Supplementary Tables

Paper: PMC9418223
